Paper: PMC13560535
Gene lists read by software from the paper's tables and supplementary files (Rummagene). Names were converted to human gene symbols, whatever the organism studied; row order is not kept.

Column: mmc2.docx-5-Gene
Genes (446): ABLIM2, ACADL, ACKR3, ACOT13, ACR, ADA, ADGRA3, ADH1A, ADH1B, ADIPOQ, ADRA1A, AFAP1L1, AGBL4, AGT, AGTR1, ALDH3B1, ALPK2, ANGPT1, ANKRD29, APLN, APOLD1, AQP5, ARL8B, ARL9, ART4, ASB9, ASPHD2, ASPRV1, ATP1A2, AVPR1A, BBS2, BLK, BMP5, C1QTNF7, C6, CA4, CACNB2, CACNG4, CALB2, CALCRL, CAMK2A, CARD8, CARMIL2, CASKIN1, CASS4, CCDC148, CCDC57, CCDC85A, CD207, CD93, CDCA3, CDCA8, CDH12, CDH4, CDH8, CDK18, CDKL3, CDKN2B, CDO1, CDX1, CELF5, CENPA, CENPK, CENPM, CENPU, CES1, CHAC2, CHAF1A, CHGA, CHI3L2, CHST4, CKAP2L, CLCN4, CLDN6, CLSPN, CNIH2, CNTLN, COL12A1, COL4A6, COLGALT2, CORO2B, CORO7, COX20, COX6B2, CPNE7, CRLF1, CRYBB3, CST6, CXCL10, CXCL13, CXCL6, CXCL8, CYP24A1, CYP2C19, CYP46A1, CYP4X1, CYP4Z1, DAO, DCX, DDAH1, DDX23, DHRS2, DIAPH3, DIO2, DISP2, DKK2, DLG4, DMRT3, DNA2, DOC2B, DPYSL4, DRC2, DRD4, DUSP15, DYNLT2B, E2F2, ECEL1, ECM2, ELP4, ENPP4, ENPP6, EPB41L5, EPHX1, ESPL1, ESYT3, ETFA, ETV4, EXTL1, F12, F3, FAM107A, FAM110D, FAM111B, FASLG, FBXO15, FDX2, FHDC1, FHL5, FOXI1, FUT6, GABRE, GABRR1, GALE, GALNT15, GARIN5A, GGNBP2, GIPC2, GJB2, GLB1L2, GLDN, GLYAT, GPAM, GPC6, GPD1, GPR12, GPR146, GPR20, GPR35, GPR4, GTF3C5, GTSE1, H1-5, H2AC14, H2BC14, H2BC3, H3C2, H3C8, HLA-DQA2, HLA-F, HMMR, HOXA13, HOXB2, HOXB7, HOXB8, HS6ST2, HSD11B1, HSPB7, HUNK, ICOS, ID1, IFNE, IGF2BP3, IGFL3, IGSF5, IKBKE, IL3RA, IL6R, ITGA7, ITIH2, ITIH6, ITK, KCNAB1, KCNB1, KCNK12, KCNK5, KCNMB2, KCNQ5, KIF11, KIF13A, KIF15, KIF18B, KIF20A, KIFC1, KLK4, KNDC1, KNL1, KRT18, KYNU, LALBA, LAMC1, LCT, LEFTY2, LEPR, LGALS7, LGR5, LGR6, LHCGR, LIPE, LIPG, LOXL2, LPAR3, LRRC27, LRRC4B, LRRC61, LRRC8B, LRRN1, LRRN4CL, LSAMP, LTBR, MAG, MAN1C1, MAP4K1, MCF2L, MCTP1, MECOM, MEOX1, METTL21A, MLLT11, MMD, MND1, MPI, MRAP, MSANTD4, MSH4, MSTN, MTHFSD, MYCT1, MYOC, N4BP3, NAV3, NCAPG, NCK1, NEK2, NETO2, NKD1, NMB, NMUR1, NNAT, NOS3, NOTCH4, NOX5, NPPC, NRG3, NT5M, NTRK1, NUAK1, NXNL1, OR4F21, OR52K1, OTOF, OVOL1, PAK3, PAPSS2, PAX2, PCDH11X, PCDHB2, PCDHGA11, PCDHGA4, PCDHGB7, PCOLCE2, PDE1C, PDGFB, PGM5, PHETA2, PIMREG, PKD1L2, PLA2G4F, PLAAT1, PLAAT3, PLAG1, PLEK, PLIN1, PLS1, PMEL, PMEPA1, PNLDC1, PNLIPRP3, PNMT, POU4F1, POU5F1B, PPARGC1A, PPP1R16B, PPP6R2, PRAM1, PRDM16, PRELP, PREX2, PRKAR2B, PRSS16, PRSS38, PRUNE2, PSD, PTGIR, PTH2, PTHLH, PTPN11, PTPN7, PTPRB, PVRIG, PYY, RAMP1, RANBP10, RAPGEF3, RASAL1, RASL10B, RBFOX1, RECQL4, REEP3, RHOXF1, RIMKLB, RIMS1, RIMS3, RLN2, RNF212, RORB, RPA4, RPP30, RPS6KA2, SAA1, SACK1B, SACK1D, SARDH, SCGB3A1, SCNN1B, SELPLG, SEMA7A, SERPINB13, SGSM3, SH2D2A, SH2D3A, SH3BGR, SHC4, SHISA2, SIK2, SIRT6, SIX1, SLC10A6, SLC12A3, SLC16A8, SLC17A7, SLC22A14, SLC23A3, SLC25A20, SLC2A9, SLC34A2, SLC35G2, SLC36A2, SLC38A12, SLC4A11, SLC4A4, SLC52A1, SLC7A10, SLC8A2, SLCO4A1, SNORC, SNTG2, SORCS1, SOWAHA, SOX12, SOX30, SP6, SPTBN4, ST6GALNAC3, STC1, STK32A, STOX1, STRA6, STX11, STX7, SV2B, SVEP1, SYCP2L, SYT8, TACR2, TFEB, TFRC, THRSP, TKTL1, TM6SF2, TMEM121, TMEM171, TMEM208, TMEM63C, TMTC2, TNFRSF17, TNFRSF8, TNIK, TNMD, TOE1, TOP2A, TP73, TPO, TPST2, TRARG1, TRIM35, TRIP13, TSSK3, TTPA, TYMS, UBAP2, UBASH3B, UBD, UBE2C, UFSP1, UGT2B11, UGT2B15, UGT2B28, UNC5D, VEGFC, WDR17, WDR93, WFDC2, WNT10A, WNT11, WNT2, WNT4, XRN2, ZMYND10, ZNF114, ZNF284, ZNF385C, ZNF425, ZNF544, ZNF687, ZP3, ZSCAN4

Column: mmc2.docx-6-Gene
Genes (1286): ABCA6, ABCC10, ABCC9, ABHD4, ABHD6, ABI2, ABLIM2, ABRAXAS2, ACADL, ACADSB, ACAP3, ACKR1, ACKR3, ACO1, ACOT13, ACR, ACSL1, ACSL4, ACTR3, ADA, ADAM12, ADAMTS1, ADAMTS8, ADCK2, ADGRA3, ADGRF5, ADGRG6, ADH1A, ADH1B, ADI1, ADIPOQ, ADIPOR1, ADRA1A, AFAP1L1, AGBL4, AGR3, AGRN, AGT, AGTR1, AHCYL1, AIMP1, AKR1C2, ALDH3B1, ALG2, ALG3, ALPK2, ALX4, ANAPC13, ANGPT1, ANGPTL2, ANK2, ANKDD1A, ANKRA2, ANKRD10, ANKRD12, ANKRD20A1, ANKRD29, ANKRD55, ANO8, ANO9, ANTXR2, ANXA6, ANXA7, AOC3, APCDD1L, APLN, APOL3, APOLD1, AQP1, AQP5, AQP7, ARHGAP17, ARHGAP29, ARHGAP6, ARHGEF5, ARHGEF6, ARL8B, ARL9, ARNT, ART4, ASB6, ASB9, ASNS, ASPH, ASPHD2, ASPRV1, ATF6, ATOSA, ATP1A2, ATP2B4, ATP5PF, ATP6V0B, ATRX, AVPR1A, AXL, B2M, B3GALNT2, B3GALT6, B3GNT2, B4GALNT1, B4GALT7, BAG3, BAZ2B, BBS2, BCKDHB, BCL11A, BCL3, BDP1, BEX5, BID, BLK, BMP5, BMP7, BMPR2, BNIP3, BNIP3L, BOC, BOP1, BPHL, BRCA2, BRD7, BST2, BTBD3, BTN3A2, BTRC, BYSL, C1GALT1C1, C1QTNF7, C6, CA4, CACNA2D1, CACNB2, CACNG4, CALB2, CALCRL, CAMK2A, CANT1, CAP2, CARD8, CARMIL2, CASKIN1, CASS4, CAV1, CAV2, CBLB, CBLL1, CBLN1, CCDC148, CCDC3, CCDC34, CCDC57, CCDC85A, CCDC91, CCL28, CCNB1, CCNQ, CCNYL1, CCPG1, CCT2, CCT4, CD207, CD24, CD248, CD300A, CD302, CD34, CD93, CDC37L1, CDC5L, CDCA3, CDCA7L, CDCA8, CDH12, CDH4, CDH5, CDH8, CDK18, CDKL3, CDKN1B, CDKN2B, CDO1, CDS2, CDX1, CEACAM1, CEBPA, CELF5, CELSR2, CENPA, CENPK, CENPM, CENPU, CEP112, CEP290, CES1, CFI, CHAC2, CHAD, CHAF1A, CHGA, CHI3L2, CHN2, CHRDL1, CHST15, CHST4, CHST7, CIDEC, CITED2, CKAP2L, CLASP1, CLCC1, CLCN4, CLDN14, CLDN6, CLEC14A, CLSPN, CLSTN2, CNIH2, CNTFR, CNTLN, COBLL1, COL12A1, COL27A1, COL4A6, COL7A1, COL8A2, COLGALT2, COPG1, COQ5, CORO2B, CORO7, COX10, COX19, COX20, COX6B2, CPEB1, CPNE7, CPNE8, CPT1A, CPT1B, CRADD, CRLF1, CRLS1, CRTC1, CRY2, CRYAB, CRYBB3, CRYGS, CSF1, CSRP2, CST3, CST6, CTDSP2, CTSF, CUL3, CUTC, CXADR, CXCL1, CXCL10, CXCL13, CXCL2, CXCL6, CXCL8, CYB5B, CYP24A1, CYP2C19, CYP46A1, CYP4X1, CYP4Z1, CYP7B1, DACT1, DAG1, DAO, DAZAP2, DBNDD2, DCP2, DCX, DDAH1, DDB2, DDHD1, DDX1, DDX23, DDX24, DDX41, DGKD, DHFR2, DHRS2, DHRS4L2, DHRS7, DHX32, DIAPH3, DIO2, DISP2, DKK2, DLG4, DLK1, DMRT3, DMWD, DNA2, DNAJC10, DNASE2B, DOC2B, DOCK11, DPM1, DPYSL4, DRC12, DRC2, DRD1, DRD4, DSC2, DTNB, DTWD1, DTX3, DUSP12, DUSP15, DUSP22, DUSP5, DVL3, DYNLT2B, E2F2, E2F4, ECEL1, ECM2, EDEM2, EEF2K, EFCC1, EFHD1, EIF3B, EIF4E3, ELAPOR2, ELAVL1, ELF4, ELL, ELL3, ELMO1, ELN, ELOVL5, ELP4, EMX2, ENPP2, ENPP4, ENPP6, EPAS1, EPB41L5, EPHA4, EPHB3, EPHX1, EPS8L1, ERBIN, ERO1B, ERP44, ESAM, ESPL1, ESRP2, ESYT3, ETFA, ETFDH, ETV4, EVC2, EXOC8, EXOSC10, EXTL1, F12, F3, F8A1, FAM107A, FAM110D, FAM111B, FASLG, FASTKD2, FBLN2, FBP1, FBXL5, FBXO15, FBXO3, FDX2, FER, FEZ2, FGF1, FGF2, FGFR1OP2, FHDC1, FHL1, FHL5, FICD, FILIP1, FKBP5, FKBP8, FKRP, FLYWCH1, FNDC4, FOXI1, FOXP4, FPGT, FUT6, FZD1, G3BP2, G6PC3, G6PD, GAB1, GABARAPL1, GABRE, GABRR1, GALE, GALNS, GALNT15, GALNT4, GARIN5A, GATAD1, GEN1, GGNBP2, GIMAP8, GINS4, GIPC2, GJB2, GLB1L2, GLCCI1, GLDN, GLIS2, GLUD1, GLUL, GLYAT, GM2A, GMEB1, GNA11, GNA14, GNAL, GNG11, GNG5, GOLGA6A, GOLGB1, GOLM1, GPAM, GPATCH3, GPBAR1, GPC1, GPC6, GPD1, GPD2, GPR107, GPR12, GPR146, GPR20, GPR34, GPR35, GPR4, GPRC5A, GRHL1, GRIPAP1, GSG1L, GSTM4, GTF3C5, GTSE1, GUCY1A2, H1-3, H1-5, H2AC14, H2AC7, H2BC12, H2BC14, H2BC3, H3C2, H3C4, H3C7, H3C8, HAPLN3, HAUS6, HBB, HDAC2, HDAC8, HECA, HERC3, HIF3A, HIGD1A, HIP1, HLA-A, HLA-DQA2, HLA-F, HMMR, HNRNPC, HNRNPF, HNRNPH1, HNRNPH2, HOOK3, HOXA13, HOXB2, HOXB5, HOXB7, HOXB8, HOXC11, HOXC8, HOXD3, HS6ST2, HSD11B1, HSPA2, HSPB7, HTATSF1, HUNK, HUS1B, ICA1L, ICOS, ID1, IDH1, IDH3A, IDUA, IFI27, IFI44, IFITM2, IFNE, IFNG, IFNGR1, IFT74, IGF1, IGF2BP3, IGFBP7, IGFL3, IGSF10, IGSF5, IKBKE, IL13RA1, IL17RA, IL17RE, IL3RA, IL6R, ILF3, ILKAP, IMPDH2, INMT, INSIG2, INVS, IQSEC1, IRAK1BP1, IREB2, ISLR, ITGA1, ITGA11, ITGA3, ITGA7, ITIH2, ITIH6, ITK, ITPRIP, ITSN1, JADE1, JAK1, JAK3, JPH1, JPT1, KANK2, KAZALD1, KCNAB1, KCNAB3, KCNB1, KCNK12, KCNK5, KCNMB2, KCNN4, KCNQ5, KCTD15, KCTD20, KDELR1, KDM3A, KEAP1, KIF11, KIF13A, KIF15, KIF18B, KIF20A, KIFBP, KIFC1, KLC1, KLF13, KLHL9, KLK4, KLKB1, KNDC1, KNL1, KPNA6, KRT18, KRTCAP3, KYAT1, KYNU, LACTB2, LAD1, LALBA, LAMC1, LAMC3, LAMTOR2, LARP6, LCT, LEFTY2, LEPR, LGALS7, LGR5, LGR6, LHCGR, LIMCH1, LIN7A, LIPE, LIPG, LOXL2, LPAR3, LPAR4, LPCAT3, LRAT, LRGUK, LRRC27, LRRC32, LRRC4B, LRRC61, LRRC8B, LRRN1, LRRN4CL, LSAMP, LTA4H, LTBR, LYAR, LYNX1, LYST, MACROH2A2, MAD2L1, MAG, MAGI2, MAL, MAN1C1, MAOA, MAP1LC3B, MAP1S, MAP2K1, MAP2K3, MAP2K4, MAP3K20, MAP4K1, MAPK6, MATK, MCCC2, MCF2L, MCM7, MCTP1, MECOM, MED20, MED24, MEF2C, MEGF9, MEOX1, METTL21A, METTL6, MGST2, MICAL2, MID1IP1, MIER3, MITF, MLLT11, MMD, MMP16, MMRN2, MND1, MPI, MPPED2, MRAP, MRC2, MRPL14, MRPL42, MRPS12, MRPS17, MSANTD4, MSH4, MSRB3, MSTN, MTERF4, MTHFSD, MTRF1, MTRF1L, MTUS1, MUTYH, MXRA7, MYADM, MYCT1, MYO1B, MYO1C, MYOC, N4BP3, NACA, NALF1, NARS2, NAV3, NBN, NCAPD2, NCAPG, NCK1, NCOA7, NCOR1, NCOR2, NDN, NDUFA7, NDUFAF7, NDUFB2, NDUFC2, NDUFS5, NECTIN1, NECTIN2, NEK2, NETO2, NFE2L3, NGRN, NHERF1, NKD1, NKIRAS2, NLRP1, NMB, NME3, NMUR1, NNAT, NOS3, NOTCH4, NOX5, NPNT, NPPC, NPR2, NR1D1, NR2F2, NR3C1, NRG3, NSFL1C, NSRP1, NT5DC2, NT5M, NTF4, NTRK1, NUAK1, NUF2, NUMB, NUP107, NUP54, NUP93, NXNL1, OAT, OCEL1, OGA, OPHN1, OPN3, OR4F21, OR52K1, OSBPL9, OTOF, OTUB2, OVOL1, PABIR1, PABIR2, PACRG, PADI2, PAIP2, PAK1IP1, PAK3, PALM, PAOX, PAPSS2, PARM1, PARP14, PATJ, PATL1, PAX2, PCBP4, PCDH11X, PCDH7, PCDHB10, PCDHB2, PCDHGA11, PCDHGA4, PCDHGB7, PCED1A, PCOLCE2, PDCD10, PDE1C, PDE4DIP, PDGFB, PDHB, PDK3, PDLIM7, PECAM1, PEG10, PELI3, PELP1, PEX26, PGAP1, PGM5, PHACTR2, PHETA2, PHKB, PHLDA1, PHLDA3, PHLDB2, PICALM, PIGR, PIKFYVE, PIM1, PIMREG, PKD1L2, PKD2, PKIA, PKIB, PLA2G4F, PLAAT1, PLAAT2, PLAAT3, PLAG1, PLAU, PLEK, PLEKHB1, PLEKHJ1, PLEKHO2, PLIN1, PLOD2, PLPP2, PLS1, PLS3, PLSCR4, PLVAP, PMEL, PMEPA1, PMP22, PNLDC1, PNLIPRP3, PNMT, POC1A, POGLUT2, POLR1C, POLR1F, POT1, POTEH, POU4F1, POU5F1B, PPARD, PPARGC1A, PPAT, PPBP, PPP1R12B, PPP1R16B, PPP1R26, PPP1R3C, PPP3R1, PPP6R2, PRAM1, PRDM16, PRELP, PREPL, PREX2, PRKAR2B, PRKCA, PRMT5, PRPF39, PRPSAP2, PRSS16, PRSS38, PRUNE2, PSD, PTGIR, PTGR2, PTH2, PTHLH, PTK7, PTPN11, PTPN12, PTPN7, PTPRB, PTPRK, PTPRN2, PURA, PUSL1, PVRIG, PYY, R3HDM2, RAB11A, RAB15, RAB27B, RAB28, RAB2A, RAB2B, RAB31, RAB5A, RAB7B, RAB9A, RAD54L, RAI14, RAMP1, RAMP2, RANBP10, RAPGEF3, RASAL1, RASGRP4, RASL10B, RASSF6, RAVER2, RB1, RBAK, RBBP8, RBFOX1, RBM6, RBMS1, RBMS2, RCAN2, RCBTB1, RDH5, RECQL4, REEP3, RGMA, RGPD5, RGS5, RHOV, RHOXF1, RHPN1, RICTOR, RIGI, RIMKLB, RIMS1, RIMS3, RIT1, RLIM, RLN2, RMI1, RMND1, RNASE4, RNF14, RNF167, RNF212, RNF38, ROR1, RORA, RORB, RORC, RPA4, RPL13, RPL17, RPL21, RPL23A, RPL31, RPL4, RPLP1, RPP30, RPS13, RPS15A, RPS2, RPS3A, RPS6KA2, RRAGB, RRAGC, RRAS, RREB1, RSBN1L, RTCA, RTL8A, RTL8C, RUNDC1, RUNX1, RUNX3, RUSC2, RXRG, S100A10, S100A14, S100A16, S1PR2, SAA1, SACK1B, SACK1D, SACK1H, SARDH, SBDS, SBNO1, SC5D, SCAF11, SCG3, SCGB3A1, SCML1, SCNN1B, SCRN3, SDCBP, SDK1, SEC23B, SELENOW, SELP, SELPLG, SEMA3B, SEMA4D, SEMA7A, SERINC1, SERINC5, SERPINB13, SERPINB9, SERTAD4, SF3B6, SFMBT2, SFT2D1, SFT2D2, SGSM3, SH2D2A, SH2D3A, SH2D3C, SH3BGR, SH3PXD2B, SHC4, SHE, SHISA2, SHMT2, SHOC2, SIK2, SIRT6, SIX1, SKA2, SLAIN1, SLC10A6, SLC12A2, SLC12A3, SLC16A8, SLC17A7, SLC19A3, SLC22A14, SLC23A3, SLC25A16, SLC25A20, SLC26A5, SLC29A1, SLC2A9, SLC30A6, SLC34A2, SLC35G2, SLC36A2, SLC38A12, SLC38A5, SLC46A3, SLC4A11, SLC4A4, SLC52A1, SLC5A6, SLC60A2, SLC6A14, SLC7A10, SLC8A2, SLC9A3, SLCO1A2, SLCO4A1, SLIT3, SMAD9, SMARCA4, SMC4, SMYD3, SND1, SNORC, SNRNP27, SNTG2, SNU13, SNX10, SOD3, SORCS1, SOWAHA, SOX12, SOX13, SOX17, SOX18, SOX2, SOX30, SP6, SPATA13, SPC25, SPINT1, SPTBN4, SPTY2D1, SRGAP3, SRP19, SRPRA, SRSF8, SRXN1, SS18, SSTR1, ST14, ST3GAL5, ST6GALNAC3, ST8SIA4, STAP2, STC1, STEAP4, STIM1, STK32A, STK4, STOX1, STRA6, STT3B, STX11, STX7, SURF2, SV2B, SVEP1, SWAP70, SYBU, SYCP2L, SYNGR1, SYT8, TACR2, TAF1A, TAOK1, TAPT1, TAS2R19, TAS2R3, TAS2R43, TBC1D9, TBL1XR1, TCF4, TEX11, TEX9, TFEB, TFIP11, TFPI, TFRC, TGIF1, THOC3, THRSP, THSD1, TIAM1, TIGD1, TIMP3, TKTL1, TLCD5, TM6SF2, TMBIM1, TMCO4, TMEM116, TMEM121, TMEM165, TMEM171, TMEM185A, TMEM208, TMEM209, TMEM47, TMEM50B, TMEM63C, TMOD1, TMTC2, TMX2, TNC, TNFRSF17, TNFRSF8, TNIK, TNMD, TNNT2, TOE1, TOP1MT, TOP2A, TOR1AIP2, TP73, TPO, TPST2, TRAF1, TRAF4, TRAPPC10, TRARG1, TRIM14, TRIM28, TRIM35, TRIM39, TRIP13, TRPC1, TRPV1, TRUB2, TSHZ2, TSLP, TSPAN15, TSPAN3, TSSK3, TTL, TTPA, TTYH1, TTYH2, TUBB2A, TWIST1, TXNDC5, TXNRD1, TYMS, UBAC2, UBAP2, UBASH3B, UBD, UBE2A, UBE2C, UBE2H, UBE4A, UBFD1, UBXN11, UCHL1, UCK2, UCKL1, UCP2, UFSP1, UGGT1, UGT2B11, UGT2B15, UGT2B28, UGT8, UMPS, UNC5D, USP31, USP34, USP54, VAMP1, VAMP7, VEGFC, VEZF1, VKORC1L1, VNN1, VWA5A, WAC, WASL, WBP11, WBP2NL, WBP4, WDR17, WDR26, WDR4, WDR74, WDR93, WFDC2, WNK1, WNK2, WNT10A, WNT11, WNT2, WNT4, WWC3, XKR6, XPO1, XPO5, XRN2, YPEL2, YPEL5, YTHDC2, ZBTB1, ZBTB44, ZC2HC1C, ZC3H12B, ZC3H8, ZCCHC24, ZCWPW2, ZDHHC23, ZDHHC3, ZDHHC6, ZEB1, ZEB2, ZER1, ZFHX4, ZFX, ZFYVE16, ZFYVE26, ZGPAT, ZKSCAN7, ZMIZ2, ZMYM5, ZMYND10, ZNF10, ZNF114, ZNF133, ZNF17, ZNF205, ZNF211, ZNF233, ZNF263, ZNF274, ZNF284, ZNF3, ZNF322, ZNF346, ZNF385C, ZNF425, ZNF44, ZNF441, ZNF460, ZNF470, ZNF513, ZNF544, ZNF554, ZNF598, ZNF687, ZNF703, ZNF710, ZNF749, ZNF792, ZP3, ZSCAN4, ZWINT, ZXDB
